Paper: PMC12520956
Gene lists read by software from the paper's tables and supplementary files (Rummagene). Names were converted to human gene symbols, whatever the organism studied; row order is not kept.

Column: fmolb-12-1657284.nxml-TABLE_1-GeneName
Genes (10): ATF6 EXOC2 HOOK3 NSD2 PKN2 QDPR RNF138 RUFY2 UBE2Q2 USP3
